Gene lists read by software from the paper's tables and supplementary files (Rummagene). Names were converted to human gene symbols, whatever the organism studied; row order is not kept.

Genes (62): ACTA1 AKR1B10 ALDH1B1 ALG14 AVP BCL2L1 BTG1 CALR CIRBP CSE1L CXCL10 DNMT3L EEF1D EIF2AK2 EIF2B5 F2RL3 FGF1 FGF8 FGFR1 FZD10 GALNT3 GATM GNS GSTP1 GUCA1C HMOX1 IDH1 IFNA8 IL11RA KCNQ5 LPIN1 LPIN3 LY6E NCKAP1 NEU3 NOD2 NR5A1 OCIAD1 ORC5 PIGQ PIK3CA PLA2G2D PRDX1 PRDX2 RACK1 RARG RBL2 RBX1 RECK RNF25 RPL4 RTKN SCTR SDHA SFRP1 SLAIN1 SPP1 SREBF2 STAT6 SYN3 WNT3 ZAP70
Column: 41419_2018_651_MOESM2_ESM.xlsx-Sheet1-Unnamed_2
Caption: compared to DMSO-treated cells in both duplicates. Among the genes corresponding to these shRNAs, 6**2**  Supplemental Table 2

Paper: PMC5964247
